Gene lists read by software from the paper's tables and supplementary files (Rummagene). Names were converted to human gene symbols, whatever the organism studied; row order is not kept.

Genes (118): LAIR1 ECM2 ST8SIA5 PIMREG TYW1B THBS4 TRPM4 FAAP20 RGPD3 HAP1 CPEB3 SLC45A4 SEPTIN11 DGLUCY ALDH3A2 CRLF2 INSR AHI1 PPIL3 AHNAK FOXK2 TBL1XR1 OSBP2 SIDT1 MED18 ANKRD36C EFCAB13 ZBTB41 GOLGA8A FXYD7 OAS1 SLF1 AK5 USP37 VASH1 CEMIP CFAP44 ADAMTS7 WDR45B KBTBD11 BTBD10 GAR1 NPIPA8 SMC1B KMO ANGPT2 ZNF782 HYLS1 TNRC18 HLA-DRB5 GEMIN2 KIF3A CLEC7A HLA-B CMTM8 MGAT4A CDK5RAP3 NBPF10 CENPV ZNF718 CCDC171 UVSSA TP53I11 CD36 PCNX2 RBIS PDE8B PXK GPHRA GALNT3 IRAG2 RAPGEF5 RGPD5 FHIT PPP1R3B ADGRG5 C2orf92 TCF7L2 RMDN1 MDN1 GAS6 C19orf18 DIDO1 TTN UBE2I TOR1AIP1 CRMP1 TBC1D31 RSPH4A MYO15B CR1 TMEM143 ADD2 BRSK1 LPP LPAR2 IL15RA MYO18B LILRA6 ATP8B1 OVCH2 TPGS2 SLC44A1 ULK3 LETM2 CAST SORBS1 DNAL1 PRR4 LAMB1 P4HA3 ERBB2 RERE NDUFA9 SEC14L1 STAG3 RHOBTB3 PDXDC1
Column: 41467_2022_35369_MOESM9_ESM.xlsx-Consensus_Background-Gene
Caption: of leukemia characterized by proliferation of lymphoid blasts in the bone marrow (Supplementary Data **6)**  Supplementary Data 6

Genes (821): RAD51 MGAT4A NOD1 TRDMT1 NID2 ADGRG5 CPNE5 IQSEC2 STAT4 FHOD3 CLCC1 ASPH SYTL3 RSPH4A LIAT1 HMGCL TGDS PRG2 FHIT SSBP1 FARP1 SFXN1 IGF2R TMPRSS9 SP110 ATP5PF WDR47 PCDHGA3 THOC3 THAP4 PCYOX1 PCDHGA8 C7orf25 NEU3 GAS6 PPP1R3B MED20 FAM228B SLFN14 GPR155 SERF2 GNG2 PCDHGB1 STX1A SCHIP1 PLPP1 CCDC82 ZCCHC4 PUS3 UVSSA TNS1 HEXIM2 ZNF487 DHX32 CR1 KLHL8 PCDHGA4 RMND5B PCDHGA6 UBXN8 ZNF680 A2M AKAP12 POLR1B TLE4 HPSE SYCE2 FARP2 SMC1B TSEN15 SNX32 SLC25A23 CMTM8 ANGPT2 NLRP2 KRABD2 USP37 RPE PLPP5 POM121C LYST RCN3 CPAMD8 GAS7 GPR35 ZNF724 CTDNEP1 GPCPD1 RAPGEF5 ZSWIM9 HEATR5A CCDC171 MCTP1 GALK1 HPCAL1 EVC NHSL3 HMBS ARMC2 FAM217B PIGW KIF3A LIN9 LETM2 ITGB2 KDM4C MLLT3 KDM2A SNED1 WDR45B HDAC8 RARA ERAP2 EMC3 NEMP2 TBL1XR1 ANXA2 GABPB2 POP5 SSH3 ZNF57 ESPL1 ZNF718 LRTOMT LAMB1 HSD17B4 ANKRD50 COX19 GALNT11 APIP NEDD8-MDP1 CC2D2A RRAS BTRC ZNF790 CERS4 RMDN1 NPIPA8 GAR1 HLA-DOB IL12RB2 CENPV MYCBP SRRM1 MELK PCDHGB6 PDE8B SDHD COQ3 NBR1 SLF1 SIRAL1 NUDT9 PIGT ST8SIA5 DRAM2 SLC25A19 ZNF568 GEMIN2 GALNT7 KCTD6 RPS6KA2 KMO MYO15B USP54 AHI1 DENND2D UTP6 CAST NFIX DNMT3B CREM CCM2 ADIPOR1 FUBP1 MAP3K7 LPAR2 PCDHGA12 SYNJ2 ATL1 SNTB2 SERHL2 SLC25A38 P4HA3 MICOS10 ACP2 FAM177A1 PRR4 RTN2 COA8 NFS1 HSD17B14 ST6GAL1 HERC6 MED27 EME1 FXYD7 TBCE AGFG1 RHOH UBE2F GPATCH8 TUBA8 CD302 ERCC8 PICALM SLC38A10 AGAP1 CPLANE2 ATRIP LAIR1 SCP2 EIF3H TRIP11 TTC39A RPL6 ACRBP PMEL AP2A2 OVCH2 GOLM1 GABPB1 MRPS28 RAB15 CCDC77 RASAL1 PIGN PRPF40B RAP1GAP2 SLC39A10 NEK8 MINDY1 EPB41 OSBP2 TRPM4 GALNS PRUNE2 ZNF345 CCDC138 RNF121 G3BP2 ACADS COCH TDRD7 PEX6 NEDD8 DARS2 TCTN1 DENND5B PTPN18 ZBTB20 MED15 PROCR PTK2 ERGIC3 EFCAB13 ECM2 GCSAM CIBAR1 RBIS MPZL1 KIAA0586 REXO5 CARS1 LRRC37A ATG7 ZNF85 RWDD4 TM2D1 ZNF350 L2HGDH GPR3 SPTBN2 RCBTB2 HEATR3 RAD9A TRIM69 SMC4 SLC30A4 DECR1 PDHA1 TFEB GLT8D1 TET2 NUBPL SEPTIN11 LRRC46 ITPRIPL1 TTN LIPE MACROH2A1 DENND4C HMOX2 DHRS12 SPATA7 ZCWPW1 POLQ RERE PCDHGA5 BRIP1 CPEB3 SLC25A14 PMF1-BGLAP IFT81 UEVLD AS3MT PCED1B DAG1 TCOF1 MANBA INO80 CTNNA1 APOO SLC3A2 MSR1 COX7A2L RHCE WARS1 FAM234A LCORL HERC2 ELOVL2 GSN RAB29 DENND3 ETNK1 NUMA1 CRMP1 NDUFAF6 LY6G5C BORA RDH13 UMPS SEPTIN9 NEDD1 PPAT TCF7L1 CRLS1 ADD2 EDC3 PHOSPHO1 RASL11A ACTA2 SNTA1 S100P MDN1 PCDHGA2 PCDHGC3 SLC16A3 CARD9 JAM2 ATXN7L2 PBK DNAAF10 RAB30 CLK3 STAP2 LPIN2 HOMER3 TRIM72 ISYNA1 GLDC GPR137B ABHD5 RPP38 SH3YL1 ACACA CORO7-PAM16 DLG1 ALKBH4 THBS4 ANKRD13B KLHL25 ARL17B DMAC2L LRRC75A RIPOR3 TCF4 FNDC3B CDKL1 TNRC18 PRKCG OIP5 PRKCZ HMGCS1 HSD17B7 ZSWIM7 ARHGEF39 CRIM1 EPB41L5 GSTCD ZNF33A SMARCA4 ETV4 PCDHGB7 TPGS2 GCAT NPIPA7 TMBIM1 LRIF1 TCF7L2 U2AF1 PUS10 PCDHGA1 SCLY FRMD4A ZNF782 FCGRT SEC14L2 CA5B DGLUCY TAOK3 TKT CEACAM1 IL15RA PTGR2 TEAD2 PGAP2 KLC4 NPIPA9 MAK COL23A1 CACNB2 BTBD10 CD244 SLC66A1 TMEM25 GPM6B LILRA6 PHACTR2 CTR9 RPS29 ABI1 LILRB3 PCDHGB5 CENPA PRR3 TUBB6 RHOBTB3 IQCE PKIG DIDO1 CNTNAP1 TMEM143 KLRF1 MAP2K6 HDAC9 SLC44A1 CSF2RA PUDP GIPC3 NBPF10 RGPD5 SLC18B1 GCA TCL1B WDSUB1 PER3 DCPH1 PCNX2 LIMS2 CLEC7A PCDHGA11 ZNF429 CSRP2 EFCAB5 SLC67A1 PCDHGA7 SLC18A2 TCFL5 RUVBL2 IKBIP ZNG1B CHID1 NQO1 AK5 MYH10 GOLGA8A ALDH3A2 PLEKHB1 TEX30 TBX6 DDX11 LSS ARL3 ZNF286A BACE1 AFAP1L2 EIF4B TFB1M NDUFB6 ZFYVE9 ZFYVE21 CBR3 KIF9 CBX1 ZBTB41 KIF24 PWP2 SARM1 TOR1AIP1 ZNF695 CEP78 CHRNB1 CAMK1 LPCAT2 MAP3K7CL RAB5C ULK4 ELL3 SRR RAD54L WDR4 COA7 ZNF573 ARHGDIB ABCB9 GPBAR1 ADAT3 TRIM59 DDX60L ITGA2B IFT74 MMS22L SMARCA2 CHFR BRCA1 PCGF2 KANSL1 USP35 NEMP1 NUTM2B ATP5MJ SAMHD1 CDC42EP4 MED18 HLA-DQB1 NDUFAF1 RLIG1 FAAP20 TUBB1 FAN1 AK1 GGT5 LAMA3 APOL1 KIF14 CTNNBIP1 KIN BABAM2 ABCD4 RGPD3 MTFR2 NEURL1 CMTM4 PTPRS AGFG2 ABHD12B H2BC15 HLA-DRB5 PCDHGB3 TEC RHD ZNF341 MESD DHX35 GZMM COPZ1 EXTL3 GALNT3 MAP3K12 PDCD1 DOCK9 GATAD2A PFDN6 EBF3 RIMS3 ABCD3 CHIC1 FAXDC2 MRI1 RBM4B ICA1L PIMREG HYLS1 ARHGAP17 CKM CTSH DNAL1 PPIL3 DNASE1 EXD2 CLN5 TYW1B BEST1 SLC25A51 CHURC1-FNTB TBC1D5 TMEM165 TBC1D31 UBE2I PCDHGB4 SYNRG MRM2 PSTPIP2 ARIH2 NT5M TUBD1 ATP8B1 PXK UPF1 OSBPL10 COA1 INTS12 C19orf38 VPS54 UQCC1 PPP1R3F ZNF595 MMP25 ZNF329 CDC42BPG DEAF1 SFXN2 LY75-CD302 PM20D1 HAP1 PCDHGA9 FAM120C FNTB KDM6A PCDHGC4 SNX11 LRRC28 CCNB1IP1 SLC24A1 ZNF140 FERMT2 UFSP2 PI16 LSR SLC16A13 ZNF845 GINS1 PLD1 MRPL48 SIDT1 ASAP1 MUC4 S100A13 CLYBL USP40 OSGEPL1 RWDD3 IGSF6 ESD CHLSN NDUFA9 IRAG2 HEMK2 RPL37A APCDD1 FANCA GFM1 ADAMTS7 BAIAP2L1 SPATA1 SPAG4 GPHRA CEP152 ZNF16 CD36 MAP4K1 ANKDD1A ULK2 CSTPP1 SLC68A1 AHNAK AMDHD2 PTRH2 BRCA2 C2orf92 ACTR8 AAMDC ADAP1 AVPI1 CSF1R CRLF2 SCN1B RABGAP1L KYAT1 FAM186B DYM SANBR CKB FMNL2 CDK10 RASSF4 CMC1 CLMN IGF2BP2 AHCYL2 EZH2 C19orf44 R3HDM2 ANKS3 CALD1 MPND TP53I11 PAG1 FOXK2 BCL7B OAS1 LRRC51 CHAC2 PDE5A GRAPL GLRX3 PCDHGA10 KBTBD11 OXNAD1 NEK3 PIK3R4 ZNF778 STAG3 CDK5RAP3 EMID1 SERBP1 SORBS1 TLR10 SMO NBPF8 C19orf18 TESPA1 MRNIP ZNG1F SLC12A6 BRSK1 SLC45A4 SEC14L1 INSR ASCC1 NDC1 GBP3 KLRC3 SEMA6A MORN1 ZFP1 AASS MTUS2 CNPY4 ZNF90 SAMD10 CEACAM21 VASN TACR2 TTYH1 NPIPB2 ZCCHC7 RNFT2 PCDHGB2 C19orf12 TCTN2 CEP57L1 QRICH2 PEX10 ULK3 RHOT1 MLH3 ZNF273 PAWR AKAP19 HECTD2 WDR25 SLAMF6 CEMIP PLGLB1 BTD ALDH7A1 PODXL ERBB2 ANLN RNF32 CCDC62 CDC25C COX14 URI1 LPP SPNS2 CYP4V2 SLC22A5 SLC35A2 ANKRD36C GUCY1B1 MLLT10 MYOM2 MYO18B PDXDC1 ALAS2 PCDHGC5 GSTO1 ATP2A1 ADAMTSL4 DYNC2LI1 HLA-B CD44 RASA2 SLC35A3 STRADA DIAPH3 ZNF143 CMSS1 SOAT1 WDFY3 CDC42EP5 VASH1 MLH1 ARHGAP19 ZNF611 CFAP44 TXNDC15
Column: 41467_2022_35369_MOESM9_ESM.xlsx-Probability_Missing_Signal-Gene
Caption: of leukemia characterized by proliferation of lymphoid blasts in the bone marrow (Supplementary Data **6)**  Supplementary Data 6

Genes (1211): PID1 ANKS1A CARMIL2 EDEM1 PLSCR1 ADAM10 GTPBP10 PYM1 CSE1L ANKZF1 MRNIP MAPK9 VAMP4 ATP6V0A1 PPIG PLA2G7 PRMT3 TREX2 HDAC2 SLC4A7 STAT2 NEMP1 RAD51AP1 ATG7 GALNT3 DENND5B GTPBP1 GALK2 CEP250 SLC67A2 RASGRP1 CARD19 MTIF3 CAPN7 UHRF2 SPRED2 ANKRD44 NR2C2AP AGFG1 LRFN4 SPP1 TMEM33 ADIPOR1 ZNF584 ZNF680 DENND4C SFMBT1 MELK BBX TAF2 TNRC6C MAST3 GINS2 CPNE8 CRBN USP31 RAB5B POLR1H SPART DPY19L1 RBM25 TNFRSF25 BAZ2A TMEM260 PRAG1 TUBGCP6 PLD1 SLC8B1 BRD1 SLC3A2 ELOC PSMD5 ZC3H18 IARS1 KIF1B CNTRL DDX60L UTY GK CIDEB RTCA USP42 RNF38 SMIM24 CORO2A C1orf159 GALE DNAJC13 STK38L LARP4B CNOT1 GORAB ELL2 ANLN YWHAH BAZ1B AKNA NAA16 RBSN IKZF1 DHX32 SEPTIN2 CILK1 SHQ1 GOLGA4 ZNF821 ABHD2 UBE3B ADAM28 MYO15B TDRD7 ZCCHC10 MIGA1 GSAP SLC71A2 USP33 PATL1 GNPTAB GCLM APOBEC3B PAK4 TMEM131 FNIP1 MOSPD2 ANKDD1A LMBR1L PCF11 ATXN2 TINF2 ANKRD17 PAG1 CHD8 RPS6KC1 TRMT10B CLOCK RC3H1 KLHL8 EPG5 ZSCAN30 GPATCH11 TBL1X KCNQ5 PLA2G4A RNF145 HEATR6 NR2C2 SNX19 MICAL3 MARS1 PPM1A RRP8 KANSL3 FLVCR2 IL18R1 FKRP ZNF566 PINX1 XPNPEP1 PEF1 SHC1 RNF103 HK2 KIF20A ANKRD36 FBXO21 PDE4D SREK1 M6PR HNMT SENP5 FASTKD4 RBM5 FOXK2 HOMER2 MX1 DCAF16 RPGR PSKH1 CTCF MAP4K5 HERC3 CMC1 SDAD1 ARHGEF3 IRAK4 IFNAR1 PHF14 HDAC8 MEAF6 RELT SPG11 USP38 RFT1 RNF19A CLK3 CAMKK2 ST3GAL6 TRRAP LTAP1 NGLY1 TMX3 ATXN1 CYP20A1 ABCD4 CHMP7 SRSF11 PUS10 PEAK1 FANCI ZCCHC4 COASY NUP153 DNAJC16 BEX4 MFF PICALM SYTL3 MS4A7 SCAI RAB3GAP2 HSD17B7 MYH10 SLC22A4 PIKFYVE TENM1 PDCD4 FRS2 ZNF280C RGPD8 LDLRAD4 KIFBP TAF4B MPHOSPH6 COPS8 LONP2 RGPD3 CEP290 FBXO30 SP140L COG3 PER1 APEX2 TTF1 MINDY2 DPY19L4 STAMBPL1 NCAPD3 U2AF1 GTPBP2 NUP160 CNTROB SEPTIN11 CEP350 LZTS2 PPP4R3B METAP1 ANKIB1 ATG2B AGAP2 VTA1 RRN3 SLC35D1 UBP1 SEPSECS MMS22L ARID3A CYP51A1 DCAF1 TRMT44 BICDL1 CNOT11 RANBP2 CUL5 AMBRA1 BROX ATXN7L2 ZNF257 JMJD1C NOL10 TAF5L WASHC5 STK4 MAST2 ADAM17 ARAP1 CEPT1 FKBP5 GMCL1 ADNP2 CXorf65 POLK SLC24A1 ZNF595 ARID2 RAD51 PRC1 IFRD1 DTWD1 DNAJC24 ZCCHC17 ZNF28 DIABLO RIPK1 EXOC2 GAPVD1 ZBTB8A DPY19L3 PCIF1 NDFIP1 ZNF329 POLQ CELF1 GAB1 MOSPD1 SAP30L TTPAL PIGG TTC13 CD84 CDK11B CSTF3 ZNF75D SANBR STAG2 PGBD1 NCAPG IRF4 HARBI1 ZSCAN25 FBXO8 TFDP2 CRYZ SFMBT2 MON1B CD6 DDX10 GBP4 ERLIN1 OSBPL9 HMGCR CTH RBPMS TXNDC11 HNRNPH3 SACM1L GGCX OCIAD2 CNOT6 DBT POMT1 ADRM1 POU2F1 SLC45A4 UMPS PTPN11 SH2D3C TUT7 CARNMT1 HELB HYCC1 EIF4G1 MTMR1 EPB41L3 ADCY4 TXLNG PDCD10 ZGRF1 LYAR BMAL1 RALGDS SP100 NIPSNAP3B TTC21B RFX3 TOE1 FLYWCH1 PAAF1 ARHGAP31 LATS1 ZDHHC6 MIDEAS SEPHS1 UTP18 PRKACB SEC16A WWC3 TNRC6B NHLRC3 PCNX1 WDR77 NET1 TCOF1 TENT4A DICER1 SH3TC1 CDK4 PAFAH2 PKN2 SLC35A3 POMGNT2 ATE1 UBXN2B PAPSS1 TARDBP TP53BP2 AQR APOL1 PIGF NCOA5 CALCRL RAP1GAP2 TMEM41A SPOPL ECHDC3 PCMTD1 GTF2I ATP6V0A2 MAPKAPK5 ATAD1 SEC23A PPIL2 TOGARAM1 TMEM63A SLF1 PIP4K2C STAU1 WDR47 TRA2A KDM2A PNPLA8 MVK PARP4 C17orf75 HP FRMD4B EXOSC3 TRANK1 MEF2A GFM1 PANK4 MLLT10 PHF20L1 CD72 SMARCD1 ACTR3 GTF3C1 MCAT TMEM273 DNAAF2 CCNL1 LRRCC1 COA1 ABCC6 MANBA KIN LBR STARD5 SGK3 TM2D2 ARHGEF39 PPARA CUL4A AHCTF1 UHRF1 L2HGDH DDX59 TRIM33 BACH1 RBM23 BRWD3 MSR1 UBE2H SLC35F5 EXTL3 EXOC1 WHAMM IBTK MAP2K7 AMMECR1 ZKSCAN5 WDR41 CASP8 KIF21B PLCXD1 MFSD1 ANAPC7 MTERF1 RIPK2 NFIX SAYSD1 VPS54 NIPBL N4BP1 ABHD17C THUMPD2 SLMAP SRSF10 KMT5B ZNF202 USP24 DHX36 CTC1 CCR7 PHACTR2 PHACTR4 CLEC3B GAB2 SAMHD1 MTX2 TSNARE1 FXR2 TPP2 PDPK1 SEMA7A SCAP NCOA6 ZSWIM8 DIS3 LIG4 RSBN1L RPP30 TXNRD2 GHRL SMIM11 ORAI2 SIK3 MIA3 ZNF268 ZNF250 UBE3A TNIP2 WDR33 TRIP11 ELK3 CCNE2 NGDN POLR1B CD55 RBM4B KMT2A NOTCH2 PSMD12 UBR5 SUZ12 KIF16B MTRR TBCK TUT1 PEX11B APH1B PTPRE TMEM165 STRAP NEMF TTC24 KDM6B TVP23C-CDRT4 METTL3 UBFD1 PIAS1 TSTD2 ZNF780A NFS1 NFKB2 SEC14L1 ABO ALG6 RBPJ SRGAP2C VPS13C MBOAT2 TRAK1 FBXO38 B9D2 ERCC6L2 INPP5B ZNF263 PDE8A ZNF91 B4GALT4 INPP1 TBC1D31 FRYL PAPOLG GTF3C2 ZNF568 MRPL32 EDRF1 DNAJC6 SUV39H2 YES1 ZNF275 RIPOR2 AP3M2 CYP2S1 MRPL2 RALGAPA2 VIRMA MLX ATAD2B TRMO CLTCL1 NEK7 WDR74 MAP2K4 USPL1 EIF4H HSPA9 KIF13B SBF2 DOT1L TUBD1 FGD4 PHOSPHO2 SYK ATP13A3 NLRC3 ADGRG5 CENPC MRS2 CD300A POLE2 ITGAV SYNJ1 IFNAR2-IL10RB BTBD10 SRRM1 DDX47 PTBP2 LRRC27 DHX57 PRKAG1 PTK2B HMGB1 SGMS2 ARL1 ACYP1 KDM6A LONRF3 SUPT6H SIRAL2 SEC31A ANKRD10 TBC1D13 TCERG1 PHKB DHRS12 HIRA RBBP5 TBC1D5 RTN4 SAR1A LILRA5 MTOR TCTN3 PRPF40A SOAT1 UTP4 PDE4A ZNF714 HERC1 UNK CREM APAF1 CDK11A HECTD3 ATP6V1A PDE3B HAUS7 GRK3 UNKL ACTR10 SMARCA2 RNF111 G2E3 PPP2R2D PRXL2C RBL1 CNIH1 PHF20 UBE2D2 CLYBL RNF217 ZNF449 TRIM26 TRDMT1 VEZT MBNL2 PARPBP ZNF684 RGS14 ZNF778 DDHD2 TOP1 SP110 NUP210 RPF2 AHI1 CLN5 TEC VPS9D1 CHUK NPTN HEATR3 FBN1 ATXN2L INPP4B C22orf39 PHF7 RMDN1 SLC9A6 IQGAP2 NUP58 PTPN2 PTPRJ IKBKG PAWR PEX1 SYNRG VLDLR YAF2 NCAPG2 MTRES1 C2orf15 SMN1 CLEC4E IVNS1ABP DBF4 DCAF6 LDLR SCAMP1 AFF2 ANGEL2 NRG4 NDUFAF5 PPIL4 SUPT20H TP53BP1 TMTC3 ARHGAP25 GRK6 EHMT2 TARS2 MED17 TMEM39A CHD2 KIF23 SNX16 PAQR3 ZNF804A UBA6 KPNA5 BCAT1 WDR36 TRIM23 ZBTB49 TMEM62 CRACD SON C2orf42 ARHGAP22 MACO1 PIK3R4 LRRC25 TMEM63B RASA2 HROB SAP130 PALS1 YTHDC1 DDX27 IFI30 RBM14 MINDY3 BPTF NFRKB SLC25A44 MCTP2 FYB1 TOPORS MLH1 ADGRL1 DNAJC19 ADIPOR2 DNAJA2 ARHGEF18 LEF1 SECISBP2 SLC12A6 BTN3A1 TTC8 CCDC18 TMEM25 RRM2B MBTPS1 ESS2 SCAF1 FIP1L1 BARD1 NEDD9 VPS50 CNOT8 NCOR2 SPDL1 PPP1CB FBXL12 TRIM39 GRB10 TCF12 MECP2 HELZ SLC35A1 SETD4 GOLT1B CHTOP PPTC7 BAZ2B REV3L SMARCA5 DCAF13 FAM111A ACSL3 MAPK8IP3 PXK DPYD SENP7 ZNF331 UMODL1 RNF34 DNAJC27 RIC1 CPLANE2 ETFDH TFDP1 PPRC1 MAPK14 SUOX ETNK1 CSNK1A1 NEDD1 SLC71A1 CYTH1 SETD5 NECTIN1 ILRUN VPS13B FBXL4 PLXNC1 GCNT1 SOS2 BUD13 UBAP2L DUS4L MRPL43 TBP ZNF652 GTF2IRD2B CHORDC1 POLR3D AGPAT5 ABCA1 PNPLA1 ENTPD4 POMK PPP1R12A LAMTOR5 KDM7A BICRA NBPF8 B4GALT6 ZNF345 MYO18A BRCA2 INTS14 SAMD9L MTMR10 SRP19 APBB1IP CDK19 ARCN1 USP37 TMEM53 AGPAT3 RGS3 PARP2 BRMS1L NEURL4 PEDS1 PNOC SLC20A1 RNF41 EFR3A DESI2 POLR3B NRF1 ATP2C1 PDK1 TAF1A KAT2B ZZZ3 CALU LAMTOR3 CREBBP ELAPOR2 ZFAND4 GNE DHX40 KIF26B CLIP4 WDR37 INTS13 TBL1XR1 TMEM126B UPRT OSCAR WRN E2F8 CASP9 YIPF6 TASOR2 STON2 CHD6 BID TCEAL9 USP10 CEP83 IL1R1 VRK2 FZD6 FAM135A PANK1 KIF14 PIGU FXR1 NCOA3 SLC25A35 REC8 RASGRP3 NBPF9 PHTF1 UTP25 LIMS1 WDFY3 HCFC1 PLEKHA5 CCDC88C ZFAND5 CCNG1 BCAP29 FAM91A1 TMEM181 PSMC6 ZFYVE16 SNX25 ATP11A NSDHL AGO3 GOLGA8A RABL3 SMG1 GANC RNGTT TLK1 MED23 AKAP13 MCM9 ATP8B4 LRRC37B RAB10 ANKRD12 CEP295 ZMYM2 ANXA2 ZBTB43 ILKAP PSEN1 ZNF675 ARID4B CCAR2 STK16 SMARCAD1 ABCD3 RALGAPB RINT1 ZCWPW1 C5AR2 C8orf76 SCAF11 ARFIP1 YEATS2 UPP1 AUH XPNPEP3 BRWD1 MFSD12 TMEM38B ZKSCAN8 ZNF142 KLHL2 LRRFIP1 RSRC2 LCK LIN9 PPP1R37 EIF2S3 POC5 IL15RA RETREG2 N4BP2L1 UBN1 SUPT5H PTPRC TVP23C TCAF1 RNF144B FCF1 ADAMTSL4 SMPDL3A KMT5A CCM2 CASP2 NBPF10 MX2 LTB4R RAB2B APOL3 C12orf43 COPB2 SELENOI NPIPB4 GUCY1B1 GFM2 TAF5 ATP2B1 RGS18 NR2C1 ARHGEF1 POLB CNOT9 RPL21 USP53 HMGCS1 KCTD21 ALPK1 ABCG1 USP30 MAPK7 ANKRD54 ERCC6 SRSF4 TMEM161B HUWE1 SLC30A5 KMT2E TUT4 BLTP1 SLCO4A1 MTERF3 DOP1A GBF1 GRAMD1C TLN1 MLXIP CBY1 GPD2 SMN2 FUBP1 EPS15 GALNT7 USP35 TNKS MAP3K1 CLDND1 TOMM40L BLOC1S6 C2CD5 NKTR POLG2 DNAJA1 HMGXB3 AKT3 THOC1 NR1H2 ARFGEF2 DDX3Y SLCO4C1 PSIP1 ZNF25 ANGPT1 SPINDOC RUBCN APC SFT2D1 BECN1 MPZL3 NUP98 ZNF211 NBPF14 BCORL1 ZMYND8 SNX13 PIP5K1A IRF7 DENND3 TRMT61B RXFP1 MAPK8 ZNF664 BCL2L2-PABPN1 PELP1 KDM1A VNN2 UBE2Q2 R3HCC1L TMOD1 ABLIM1 NBN UBR4 PRDM2 MME XPO7 SCRN3 PPAT KIAA0232 CTSL GPATCH2L CHD1 EIF4A2 RECK ATRIP TAF11 ZNF521 ATP8A1 DHX34 DDX52 RIF1 TCF7L2 HLA-DQB1 ZNF146 BIRC6 NCBP1 ZCCHC8 NUP107 USP15 SMCHD1 EGLN2 MDN1 GCH1 ABHD11 XPO1 PPIL3 SHLD1 CCDC82 ATOSA FAM13B FNDC3A UPF2 CDC16 DOCK7 HPS5 BLK FNTB ACSL1 FARP2 ZSCAN2 SLC25A24 ZNF430 RNF4 KCTD9 ZNF10 WDR45B PTTG1IP SUDS3 VPS13D CWF19L1 VPS33B STXBP5 DHRS9 MAP4K3 ZNF212 PITPNA EZH2 LRIG2 NBPF12 TLE4 ATRX CTR9 LONRF1 AMPD2 POLR3F TMCC2 PLEK DMXL1 SSH2 EIF2AK3 GLB1 BRD3 IMPA1 GPCPD1 PPP1R7 DNAAF9 RASA1 ULK4 TRIM46 WIPF1 NDUFAF7 ZNF107 ATAD2 SPSB2 HIVEP2 HMGXB4
Column: 41467_2022_35369_MOESM4_ESM.xlsx-Cluster_0-Gene
Caption: that correspond to cancer associated regulators. We ran the standard CHESSBOARD pipeline (Supplementary Note 3.**1)**  Supplementary Data 1

Genes (1406): ALPK1 DHRS4L2 PKD1 PCF11 RNF111 UBE3B ZNF75D DNAJC16 DENND3 GCNT1 TSNARE1 PTK2B KIF20A SIMC1 HDAC4 ARHGEF10L CELF1 SETD4 AKNA MTERF1 MYH10 BAZ1B SMPDL3A XPO7 CRACD MIDEAS GUCY1B1 TMOD1 FBXL4 UHRF1 NCBP1 C2orf15 HOMER2 MAP2K4 CNIH1 SYTL3 GOLGA4 MAP4K5 DDX3Y TTF1 MAST3 MYO18A PPARD TRRAP CNOT1 DNAJC13 MYO15B BRD1 PRUNE2 TUBD1 SLC44A1 THUMPD2 STXBP5 ZNF250 KDM7A TMEM260 KIAA0232 ZNF266 NBPF12 REC8 SLC12A6 BMAL1 ADAM28 ZNF25 TNFRSF25 TUT7 STK4 ZFAND4 COL24A1 BRWD3 HPS5 ATXN7L2 CPNE8 TNRC6C IQGAP2 ADNP2 SPART MEAF6 MOK SRGAP2C NPIPB4 PSKH1 B9D2 CCDC66 N4BP2L1 INTS13 PHF20 TOGARAM1 CLTCL1 SYK B4GALT6 ANK3 ACSL1 SHQ1 EPG5 CD72 NET1 SBF2 UBXN2B CD33 CUL5 PPP1R7 ATP11A ASS1 PDE4D CYP51A1 ABCD3 SEC31A KDM1A SMG1 CDC16 ANKRD36 POMK TSPAN5 DNAAF2 TARDBP ATE1 ZNF385C RPGR ORAI2 LMBR1L CUL4A SLA MTOR HSPBAP1 SNX16 MINDY3 ALOX5 RASA3 ZNF329 CNTROB ALOX12 GTF2I KRT8 UNKL POLG2 ADARB1 PHF7 IKZF1 WDR41 ARHGAP24 POLR1B HMGXB3 TASOR2 NOL10 GHRL USP35 MIA3 EGFL7 APC TBL1XR1 FASTKD4 LZTS2 ENTPD4 VPS33B MZB1 DPY19L1 SLC35D1 TUT4 SAYSD1 DBT LTAP1 NCAPG2 IFNAR1 PRR5 HELB USP38 VPS13B ARL1 MME SENP5 SEPSECS ARHGEF39 ZCCHC10 LOC102724159 CHD6 SRSF10 IFI44L PUS10 PLSCR1 CHTOP HARBI1 ZMYM2 CAST TUT1 POLR1H KMT2A KIF26B ZCWPW1 DDX47 SLC67A2 CCDC82 MLX FYB1 ZNF816-ZNF321P TCERG1 RPL21 TOE1 FNIP1 TOP1 RIPK2 CARD19 CD55 ZBTB49 DPY19L3 TEP1 PID1 BLOC1S6 BEST1 ZNF718 DNAJC24 LAMA5 CAMKK2 MBTPS1 ILKAP HMGB1 WWC3 PLXNC1 FNDC3A HIVEP2 RIF1 KANSL3 BAZ2B RRM2B SOS2 SUZ12 GCH1 UPRT DDHD1 FCF1 TBCK TNKS LIG4 TTC21B WRN TMEM53 LAIR1 EIF2S3 RASGRP3 ADGRL1 SRP19 KMT5B CFAP44 KCTD1 PPIL2 TCOF1 ZNF514 LRIG2 PAFAH2 ST3GAL6 BECN1 CEPT1 SEPTIN2 RPP30 ECHDC3 MAP3K1 C22orf39 G2E3 APEX2 SLC20A1 MAPKAPK5 ZNF714 VTA1 MX2 NKTR AGAP2 PLEKHA5 SEPHS1 CNOT6 NR2C2 TENT4A MFF RGS18 KAT2B NFRKB TRANK1 ANKRD36C HEATR6 GRAMD1C PHF14 VPS54 PIGF PARPBP MELK CCNL1 CENPC SLC35A3 KLHL2 SLC25A44 TXNRD2 LRRC27 PSMD5 CCDC18 ATP6V1A VGLL4 VAMP4 SUPT5H VPS50 TBC1D5 MED17 PRKAG1 SPP1 SAR1A TTC28 RTCA PRDM2 VIRMA ZNF268 TNS1 ERLIN1 LYAR AGPAT5 RRN3 LIMS1 ANKRD54 EIF2AK3 ZDHHC6 ATP2C1 NFS1 SH3TC1 NT5DC2 ABHD2 GTPBP10 CLN5 MED23 ZNF568 FARP2 MPZL3 PAG1 CDK11A PHACTR4 ZNF783 ZNF430 MX1 HERC3 BBX TNIP2 PLD1 ABCD4 PPP1R3B PRAG1 IFRD1 APOBEC3B TMPRSS9 APAF1 FAM13A DICER1 LRRFIP1 ELL2 MAP2K6 LEPR TMEM161B PPTC7 COBLL1 NR1H2 PTTG1IP NEK7 INPP5B MEST IFNAR2-IL10RB APBB3 ZNF142 SEPTIN11 SLC18A2 ZNF345 SIGLEC12 TRMT61B BTN3A1 ZNF57 EGLN2 IKBKG RIPOR2 MRS2 RGPD8 MAPK9 BRWD1 NUP210 FBN1 NEMF PLA2G4A UBP1 GALE FKRP POLQ CALCRL MECP2 NCOA5 PATL1 MED12L PXK PLCXD1 STK16 LDLR ABHD17C EXOC2 RSRC2 TLK1 TRAPPC2 TLN1 DNAJC6 GGCX PHOSPHO2 RETREG2 BROX IL15RA CD84 IARS1 DESI2 USP42 INPP4B STAT2 CLEC3B MTX2 HMGCR CCDC169-SOHLH2 PER1 GPD2 RALGAPB EIF4G1 ANAPC7 SCAF11 RAB2B BLK BRCA2 SANBR ZNF584 PEAK1 DNAJA1 SLC35F5 HNRNPH3 PPP1R37 AGPAT3 SMN2 THOC1 RMI1 FNTB MAST2 MLXIP CLDND1 ANLN ELK3 PHKB CBY1 HIVEP3 N4BP1 EIF3C GPATCH11 ZNF280C SLF1 CCAR2 CTSL SGK3 TTC24 TCAF1 ZMYND8 ALDH3A2 GINS2 ATAD2 MTIF3 DHX40 TP53BP2 EPB41L3 GAB1 XPO1 NEDD1 ZNF275 GSAP GCLM GMCL1 TBCEL UMPS NUP107 ETNK1 SEC16A TMEM165 MTRR ATP2B1 PEF1 TP53BP1 SUOX LAMTOR3 PAQR3 ZNF10 SIK3 ZBTB8A POMGNT2 AKT3 ATP13A3 AQR CSE1L CASP2 AKAP7 ZSCAN30 GALK2 TBC1D13 ANKDD1A BANF1 SLC45A4 ANKZF1 ZGRF1 CMC1 ATP8A1 ANKRD10 TEC NPTN RBBP5 RIPK1 DDX52 UBAP2L DRAM2 GAPVD1 SAP130 CLEC4E SRSF11 SLC22A4 CFAP45 ZSWIM8 HMGCS1 SON ZNF814 SCHIP1 ABLIM1 HOXB3 FOXK2 MMS22L SCAF1 ATP8B4 WDR77 ABCG1 WDR37 PRPF40A BRMS1L MTERF3 CDK19 YAF2 TAF5L POU2F1 RBM14 RBM5 MYO7B CTR9 OAS1 ZZZ3 ZCCHC8 FAM91A1 ZFAND5 MRPL2 RAB5B ACYP1 TC2N VNN2 IL1R1 ZNF211 PALS1 RASGRP1 SDAD1 IRF7 PRXL2C NECTIN1 AP3M2 POMT1 SMARCAD1 PRMT3 GALNT7 PPIL4 DCAF13 SP110 ARHGEF1 ZNF600 C1orf159 MANBA TAF1A MBNL2 IMPA1 GRK3 TMEM63A POLR3B SACM1L AFF2 PHACTR2 ADIPOR2 SFMBT2 BAHCC1 RGPD3 CTCF SIRAL2 TMX3 MRPL43 EIF5 HCFC1 CLOCK GALNT3 ZNF107 SPSB2 DHX36 SMARCD3 CXorf65 AMBRA1 CYP20A1 C12orf43 TRDMT1 BCORL1 ZNF202 CEP290 PDCD4 POLR3F PSEN1 TMEM33 ERCC6L2 KCNQ5 SSH2 HP MLLT10 GK MPHOSPH6 HSD17B7 UPF2 MAP4K3 UTY AMPD2 LAMTOR5 TTPAL CDK11B TMEM216 SREK1 PNPLA8 PYM1 ARHGEF3 GNE ELOC UNK RUBCN NEMP1 GPCPD1 CHORDC1 DNAJC19 CAPN7 TINF2 BID TRAK1 TMEM273 FLVCR2 USP10 C5AR2 XXYLT1 STARD5 KCTD21 MTERF2 GANC CNOT11 CPLANE2 ADCY4 PSMD12 SMN1 PANK4 ARHGAP22 ADAM10 ARHGAP25 BRD3 RXFP1 GNPTAB CREM TUBGCP6 RNF4 ZNF804A MLH1 SAMHD1 METTL3 EXTL3 BICDL1 GTF3C2 UTP18 UBE2H FBXO8 DHX57 GTPBP2 MEF2A TOR1AIP1 TG UTP4 TENM1 GOLT1B NUP153 MAP2K7 ITGAX PTPRS CILK1 ANKS1A CREBBP AGAP4 FRS2 DDHD2 NGLY1 EDRF1 OCIAD2 PARP2 TAF11 CCNG1 CRACR2B HERC1 ANXA2 YIPF6 NBPF10 DCAF1 SRRM1 BCL2L2-PABPN1 ZSCAN25 U2AF1 NBPF26 FBXL12 FAM135A ERAP2 CHD2 CLEC12A PIAS1 USP53 CASP8 UMODL1 RGS3 HDAC8 ZNF146 NDFIP1 DNAJC27 GFM2 BARD1 BCAP29 WASHC5 ADGRG5 LIN9 DPY19L4 PSIP1 PAWR COA1 WDR45B ACSL3 CLYBL SUDS3 ARID3A INTS14 NUP98 AHI1 S100A16 ZFYVE16 SFXN4 ALG6 TAMM41 ILRUN EIF4A2 CHMP7 CNOT8 PTPRM RAB3GAP2 BUD13 PIK3R4 LONP2 USP15 ANGEL2 ADRM1 TRIM46 BTBD10 IBTK HDAC2 WDR36 CD6 DTWD1 MFSD1 EFCAB13 RNF144B OCRL ZNF780A ZSCAN2 CEP350 NCOA3 CRYZ CHD1 PDK1 MAPK8 KPNA5 NBPF8 DOCK7 DDX59 NRG4 IFI30 CRBN PANK1 UBN1 FUBP1 SNX19 MCTP2 DDX27 RANBP2 KRTCAP2 CXCR2 FBXO21 DDX10 DNAJA2 EXOC1 PKN2 TRIM23 TRMT44 PSMC6 SLCO4C1 DENND4C MEGF6 SLC24A1 UBR5 PAAF1 CEP250 C2CD5 MTMR10 NCAPD3 XRRA1 CHLSN PELP1 APOL3 MOSPD1 SMARCA5 TRMT10B PCMTD1 PPRC1 TMEM62 C1QTNF6 AGMO RNF38 RSBN1L HNMT PAPSS1 VEZT ZNF263 UBFD1 ARAP1 USP31 TNNT3 MCAT USP33 M6PR PTPRE ELAPOR2 MFSD12 FZD6 DHX32 RNF103 LDHA NFKB2 GFM1 MAP7 SNX25 E2F8 NUP160 LRRC25 ADIPOR1 INPP1 NDUFAF5 RNF220 TMTC3 ZNF257 TM2D2 NFIX PDCD10 NGDN COG3 MYLK SLC35A1 NR2C1 SPRED2 SP140L SLC71A1 PALLD COPB2 RBL1 ADAMTSL4 FXR2 DIABLO ACTR3 LDLRAD4 RIN2 PPP1CB TRIP11 SCAI PEX11B BLTP1 MMAB ZKSCAN5 GGT1 GAPT RNF41 KCTD9 KMT5A MXD3 ABO ITGAV XPNPEP3 BIRC6 RBPJ RFT1 PNPLA1 EHMT2 KIF16B RNF34 SMCHD1 ABHD11 RFX3 TNRC6B PDE8A HYCC1 STAMBPL1 NSDHL GPM6B C17orf75 ARID4B FRYL MGAM PAK4 CWF19L1 ARVCF PPIG GAB2 LRRCC1 TRIM33 TSC22D1 GBP4 BEX4 HSPA9 PAPOLG HEATR3 ATAD2B CEP295 RBPMS WHAMM PINX1 RMDN1 PTPRC TAF5 NCOA6 CD300A ANKIB1 ERCC6 LCK CALU CSTF3 IQSEC1 MLLT3 CEP83 DMXL1 ADAM17 AHCTF1 PICALM TRMO SUPT20H FLYWCH1 PGBD1 CHUK GTPBP1 EIF4A3 RINT1 SLC30A5 IRAK4 NR2C2AP FRMD4B RRP8 SOAT1 DOP1A SYNJ1 TAF4B KIN APOL1 NBN POC5 PPP2R2D DST AGFG1 WDR47 SAMD9L OSBPL9 ANKRD44 DBF4 ZCCHC4 TBP LRRC37B HIRA B4GALT4 SELENOI TSTD2 VPS13C LONRF1 BCAT1 MTMR1 FKBP5 PTPN2 PPP4R3B RECK ARFGEF2 FIP1L1 ZKSCAN8 TPP2 PIP4K2C ULK4 TRIM39 C2orf42 RBM4B SLC25A24 CSRNP2 UVSSA CYP2S1 FAM174B POLK ZNF664 DENND10 SLC4A7 MRNIP WDR33 MACO1 R3HCC1L TBC1D31 TCF7L2 KIF13B PLAU MBOAT2 DIS3 REV3L KANSL1 AVPI1 SLC9A6 SENP7 CORO2A TDRD7 STPG1 POLE2 PPARA DUS4L LILRA5 DOT1L ARFGAP1 MRPL32 KIF1B JMJD1C APH1B ZNF449 MIGA1 FAM13B DPYD TXNDC11 ACSL6 VPS9D1 PIP5K1A DIDO1 CTH KLHL8 TFDP2 ZNF331 ATXN2L PTPRJ STRAP MICA APBB1IP PPP1R12A PTPN11 TMEM39A RABL3 OSCAR MICAL1 C9orf43 NCOR2 STON2 EZH2 GRB10 TTC8 SHC1 CARMIL2 CYTH1 COASY NEURL4 USP30 ETFDH NEK3 ABCC6 KCNH2 SYNRG RBSN ZNF28 DOCK1 ATXN2 TMEM181 ATAD1 PLA2G6 GRK6 ARHGAP4 MSR1 RNF175 NDUFAF6 DUSP18 PPM1A TOMM40L PIKFYVE YWHAH TOPORS KDM6B NBPF9 TMEM41A NHLRC3 EFR3A CASP9 MICAL3 WDFY3 GPATCH2L TMEM63B SRSF4 FAM111A SMIM24 SEC14L1 UBE2D2 HLA-DQB1 LEF1 ZNF223 TLE4 LPP ZNF577 PEDS1 DHRS12 TFDP1 TVP23C KIF23 COPS8 AMMECR1 PPAT ULK3 AUH POLR3D HELZ SIGLEC1 MTRES1 TSGA10 RELT CCNE2 UBE2Q2 GOLGA8Q UHRF2 IRF4 CCDC88C BAZ2A SMARCA2 UBR4 STXBP4 UBA6 CNTRL ZNF778 RGS14 CSNK1A1 CLIP4 ARID2 TPGS2 NEK6 TMEM126B C8orf76 PLA2G7 ATP6V0A1 RAP1GAP2 MARS1 MACROD1 IVNS1ABP ZNF566 PHTF1 AK5 SLC8B1 RASA4 DNAAF9 RPF2 SEC23A TRIM26 MAPK12 LTB4R MINDY2 ATRX ADD2 SLC71A2 GTF3C1 PRKACB PCIF1 FTO ATG2B ZNF521 C2orf92 SAP30L USP24 RALGAPA2 RC3H1 FCER2 FBRSL1 WDR74 KIF21B LARP4B SNX13 NLRC3 SP100 STK38L CDK4 WIPF1 PEX1 PDPK1 RPS6KC1 EDEM1 SMIM11 YTHDC1 TCTN3 HROB RBIS TREX2 RAB10 ATOSA CHD8 NAA16 BICRA TAF2 RALGDS PLTP GBF1 XRCC4 STAG2 SLC25A35 EPS15 LONRF3 SECISBP2 ACTR10 NUP58 ESS2 DGLUCY DCAF16 RBM25 SGMS2 ARCN1 NCALD NEDD9 PIGU FXR1 MDN1 SLCO4A1 ZNF821 IL18R1 PTBP2 VPS13D PDE3B LBR EXOSC3 PIGG UBC CENPS ATXN1 BPTF GLB1 PHF20L1 SEMA7A ZNF675 FBXO38 KDM2A SMARCD1 NBPF14 HMGXB4 ZBTB43 DENND5B ERMAP MCM9 GTF2IRD2B CLK3 YES1 PPIL3 SPINDOC TMEM131 L2HGDH MAPK7 HK2 RWDD3 DDX60L NIPBL KIF14 CIDEB DHRS9 SPOPL ZCCHC17 PRC1 SLC3A2 AKAP13 ABCA1 TVP23C-CDRT4 PILRA ZNF595 VRK2 ZNF91 TNFSF4 SPG11 SPDL1 SLC35D2 AGO3 UPP1 ZNF680 ARHGAP31 UBE3A USPL1 HAUS7 RNF217 TMCC2 RSRP1 RIC1 PILRB STX2 GOLGA8A PNOC TMEM25 SUPT6H ZC3H18 NPHP4 PARP4 SFT2D1 NCAPG STAU1 SUV39H2 FGD4 RAD51AP1 TCEAL9 KDM6A USP37 RTN4 CCR7 FBXO30 LRFN4 MON1B UTP25 DHX34 MOSPD2 PDE4A PCNX1 ARHGEF18 TBL1X ZNF652 FANCI ATP6V0A2 NDUFAF7 LATS1 PITPNA MS4A7 NRF1 CTC1 RNF19A DCAF6 RNGTT RASA2 CNOT9 CCM2 ATRIP GAS6 CD300H FHL1 KMT2E ATG7 CARNMT1 PLEK SFMBT1 NIPSNAP3B KIFBP MAPK8IP3 FTCDNL1 XPNPEP1 RAD51 HMBS SIRPB1 RASA1 HECTD3 H6PD METAP1 GBP3 SCRN3 ZNF212 CEACAM21 TXLNG SHLD1 MVK TCF12 ZNF684 ANKRD17 TMEM38B ANGPT1 CCDC77 SLMAP ARMC2 SH2D3C ANKRD12 MAGED1 POLB ABCA13 RNF145 NOTCH2 TARS2 TTC13 ARFIP1 YEATS2 HUWE1 SETD5 FXYD6 MAPK14 SCAP SCAMP1 TRA2A BACH1 RBM23 GORAB VLDLR EIF4H
Column: 41467_2022_35369_MOESM4_ESM.xlsx-Background_1-Gene; 41467_2022_35369_MOESM4_ESM.xlsx-Probability_Missing_Signal-Gene
Caption: that correspond to cancer associated regulators. We ran the standard CHESSBOARD pipeline (Supplementary Note 3.**1)**  Supplementary Data 1

Genes (28): CALR KMT2A FLT3 TP53 IDH1 PTPN11 EZH2 NF1 NSD1 U2AF1 PICALM RAD21 STAG2 PML MYD88 ATM ASXL1 PTEN ETV6 MLLT10 BCORL1 DNMT3A ZRSR2 TBL1XR1 NOTCH1 FBXW7 ABL1 NUP98
Column: 41467_2022_35369_MOESM6_ESM.xlsx-Cluster_0-Gene
Caption: now limited the analysis to only LSVs in 70 AML associated genes (Supplementary Data **3)**  Supplementary Data 3

Genes (17): EZH2 FLT3 NF1 GATA2 DNMT3A GNAS TET2 ASXL1 STAG2 KMT2A ATM TP53 RAD21 MLLT10 BCORL1 SETBP1 MLLT3
Column: 41467_2022_35369_MOESM6_ESM.xlsx-Background_0-Gene; 41467_2022_35369_MOESM6_ESM.xlsx-Consensus_Background-Gene
Caption: now limited the analysis to only LSVs in 70 AML associated genes (Supplementary Data **3)**  Supplementary Data 3

Genes (33): SETBP1 ABL1 FLT3 TP53 TET2 FBXW7 EZH2 NUP98 STAG2 NOTCH1 PTEN GATA2 U2AF1 BCORL1 MLLT3 TBL1XR1 IDH1 ETV6 ASXL1 PML MLLT10 PICALM CALR DNMT3A KMT2A MYD88 RAD21 PTPN11 NF1 ZRSR2 NSD1 ATM GNAS
Column: 41467_2022_35369_MOESM6_ESM.xlsx-Background_1-Gene; 41467_2022_35369_MOESM6_ESM.xlsx-Probability_Missing_Signal-Gene
Caption: now limited the analysis to only LSVs in 70 AML associated genes (Supplementary Data **3)**  Supplementary Data 3

Genes (180): NKTR DENND1A ERAP2 USP20 TSEN54 MACF1 MAP3K3 SLC6A6 PKD1 PIAS2 ZFAND4 PARP12 NECAP2 IPCEF1 GALNT2 HNRNPA3 PRPF40A ATF7IP TNKS2 ABCA1 POLK MIB1 CCDC82 OSBPL8 DEPDC7 RAB11FIP3 DHX16 RTN4 TBL1XR1 N4BP2L1 RBL1 TYW5 TMLHE NR2C1 EIF5 GEMIN7 ZCCHC4 ZNRF1 EWSR1 TASOR2 SSR1 SLC9B2 RAB3GAP2 MBOAT1 ATP11A TNFRSF10B DNAJC1 ASPH VPS37B PSIP1 LAMTOR3 VPS16 C11orf24 NRIP3 ERGIC1 PPARGC1B NCOA5 DENND6A PLAGL1 LIN54 IQSEC1 NEDD9 MYH10 ICOSLG TNS1 DOCK2 NFIX TMEM51 ERMAP APBA2 OCIAD2 RNF213 MBOAT2 FNBP1L USP33 MDC1 ETV3 TTL TFPT CMSS1 POFUT3 TSC1 DENND10 TRAPPC11 ZNF577 ANKS3 PLEKHA5 SPAG9 NUB1 PI4KB SAT2 FAM13B HNRNPH3 JADE3 TVP23C POU2F1 NIN SNURF MMP24OS MFSD6 LETM1 ABCD4 SLC20A2 KANK2 AKAP9 NAA25 MICALL2 NT5C2 FRS2 MIA3 TIPE1 ABL2 ZEB1 ETV6 SWT1 SSH2 SIPA1L1 SNX20 TK2 TAMM41 MFSD8 CRACR2B ABHD2 NBEAL1 ANKRD36C FBXO46 FRYL LARS2 RGPD3 TNRC18 LRRFIP1 BANP NAA30 ARHGAP23 GBP3 TBC1D24 SLC16A7 UBE3B ATP11B HOOK2 XXYLT1 UNC45A DCPH1 MVD TMCC3 IL33R TDP1 HNRNPL ZNF808 HDAC8 NICOL1 DNASE1L1 ZNG1A RPTOR LRRC40 HPS4 TENT4B SRPK2 ARB2A ZNF107 ZNF605 ARPP19 FKBP14 TNRC6A EHMT1 CRIM1 PEX14 ITPKB ELOVL5 IL4R HELLS OSBPL9 CTBS FRMD3 ATP7A PXK COA1 CFAP210 IFI44L EFR3A
Column: 41467_2022_35369_MOESM8_ESM.xlsx-Cluster_0-Gene
Caption: discovery. First we applied CHESSBOARD to a joint dataset (samples = 1089, LSV = 296**5)**  Supplementary Data 5

Paper: PMC9813260 (part 2 of 5)
